Paper: PMC5542276
Source: Rummagene, which extracts columns of genes from supplementary tables. Genes are given as human symbols even where the study used another organism, and not in the table's order.

Column: oncotarget-08-46398.nxml--Gene_symbol
Caption: the prognostic genes in ovarian cancer. According to the importance calculated by the algorithm, **1**  The prognostic genes identified by our pipelineHNF4GFGF5NFYCANGPTL3SCMH1HABP2CSNK1DFOXK2HOXA11ETS1BICD1AQP5B3GALNT1LAMC2IL6RCCL17CRABP1CAPN9NR1I2CXCL13PIK3R3AVPR2SPHK1BNC1DLX2LYVE1FABP7SNCAPTGER3HSPB7OTORAPOC2LILRA2HAS1CPNE1APCTJP1ENGAP3S1IL3
Genes (40): APOC2, SPHK1, HNF4G, ETS1, LILRA2, FABP7, NFYC, BNC1, ANGPTL3, TJP1, CSNK1D, SNCA, HAS1, CCL17, BICD1, FGF5, HOXA11, AVPR2, ENG, CAPN9, PIK3R3, IL6R, CXCL13, OTOR, NR1I2, APC, LYVE1, CRABP1, DLX2, AQP5, SCMH1, PTGER3, LAMC2, HABP2, HSPB7, B3GALNT1, IL3, CPNE1, FOXK2, AP3S1
